Paper: PMC11616747
Gene lists read by software from the paper's tables and supplementary files (Rummagene). Names were converted to human gene symbols, whatever the organism studied; row order is not kept.

Column: IANN_A_2425065_SM8554.docx-0-Number
Genes (6): CD4, C2, SLC25A5, C4A, C5, C3
